Gene lists read by software from the paper's tables and supplementary files (Rummagene). Names were converted to human gene symbols, whatever the organism studied; row order is not kept.

Genes (316): AAAS, ABLIM1, ACO2, ACOT7, ACOT9, AGFG1, AGO2, AHCYL1, ALMS1, AMER1, AMOT, AMOTL1, ANAPC1, ANKHD1, APBB1, APRT, ARFGAP1, ARFGAP2, ARFGAP3, ARHGAP35, ARHGAP8, ARL1, ARL8A, ARPC1A, ASCC3, ATXN10, AURKA, AUTS2, AZI2, BCAS3, BCR, BMP2K, BRCC3, BUB1, BUB1B, C1orf198, C1orf35, CARM1, CBL, CC2D1A, CCDC102A, CCDC138, CCDC43, CCDC50, CCNB1, CDC27, CDC37, CDK2, CELF1, CEP164, CEP55, CEP85, CFAP36, CHUK, CIP2A, CLINT1, CLPB, CNN2, CNN3, CNOT1, CNOT4, CNOT8, COLGALT1, COMMD8, CORO7, CPEB4, CROCC, CSNK1D, CSNK1E, CSPP1, CSRP2, CTTN, CUL1, DARS2, DCAF13, DCAF7, DCD, DCXR, DHFR, DNAJC13, DYNLL1, DYNLL2, EDC3, EIF4E2, EIF4G2, ELP4, ENSA, EPN1, ERCC6L, ESYT2, FAM193A, FAM222B, FASTKD4, FAU, FBRSL1, FER, FERMT2, FLOT1, FSCN1, GEN1, GGA1, GIGYF2, GPBP1, GPBP1L1, GRK2, GSPT1, GSPT2, GTF2H2, HAUS6, HAX1, HEATR5B, HELZ, HNRNPAB, HSPB1, IGBP1, IRAK1, IRAK4, JADE1, JADE3, JPT2, KANK1, KCTD3, KEAP1, KHNYN, KIAA1191, KIAA1671, KIF14, KLHL9, KPNA3, LIMD1, LYPLA2, LZIC, LZTS2, MAGED1, MALSU1, MAP1B, MAP3K7, MAP4K5, MAP7D3, MAPRE2, MB21D2, MED15, MEIOC, MELK, MGST1, MIOS, MIS18A, MPP1, MRE11, MRPL13, MRPL14, MRPL23, MRPL45, MRPS16, MRPS22, MRPS31, MRPS34, MRPS5, MTR, MTRR, MYO6, N4BP1, NAV1, NBR1, NDUFA10, NDUFA13, NDUFA8, NDUFS7, NECAP2, NEDD1, NFX1, NIPSNAP1, NKAP, NKAPL, NSA2, NUP37, NYNRIN, OBSL1, OCRL, OTUD3, OTUD4, PALLD, PCCA, PDLIM3, PDLIM5, PDLIM7, PFN1, PHF6, PIK3C2A, PJA1, PJA2, PKN1, PLAA, PLK1, POLDIP2, PPP1R13L, PPP2CA, PPP2CB, PPP6C, PRDX4, PRKCI, PSMA4, PTBP3, PTRH2, PXN, RAB10, RAB13, RAB14, RAB1A, RAB2A, RAB2B, RAB8A, RACK1, RBM4, RBM4B, RHEB, RIOK3, RIPK1, RNF214, RPF1, RPL5, RPS10, RPS27A, RRM2, S100A9, SAMM50, SASS6, SAV1, SCYL2, SEC16A, SEC23B, SEC24B, SEC24C, SECISBP2, SEH1L, SERPINH1, SHB, SHC1, SHKBP1, SIMC1, SKA3, SLC16A1, SLC25A1, SLC25A10, SLC25A11, SMAP1, SMAP2, SMG7, SMG9, SNAP29, SNCA, SPART, SPATA2, SPRTN, SQSTM1, SREK1IP1, SRP14, STAM, STEEP1, SYAP1, SYNRG, TAB1, TAB2, TAGLN2, TAMM41, TANC1, TAX1BP1, TBK1, TDP2, TIMM23, TIMM23B, TIMM50, TK1, TM9SF3, TMEM160, TNIP1, TNRC6A, TNRC6B, TNRC6C, TOMM40, TP53BP2, TRIM25, TRIM9, TRIP6, TTC9C, TTF2, TTK, TUBGCP2, TUT4, UBAP2L, UBE2D2, UBE2D3, UBE2E1, UBE2E2, UBE2E3, UPF1, UQCRC2, USP54, VPS26A, WARS1, WASL, WDFY1, WDR75, XIAP, XRN1, YBX1, YEATS4, YTHDC2, YTHDF2, ZC3HAV1L, ZCCHC14, ZCCHC17, ZFAND5, ZFAND6, ZFYVE16, ZNF512
Column: mmc2.xlsx-Sh-7_Fig1F-Venn_Diagram-Unnamed_8

Genes (106): ABCE1, ACAT1, ACBD3, ACTR1A, ACTR1B, ADAR, AHCY, AHCYL1, AHCYL2, ALDH1B1, ALDH9A1, ALDOA, ANXA5, ASNS, ATIC, CALR, CDK2, CKB, COPB2, CTNND1, CYB5R3, DHX15, DNAJC7, EEF2, ENO1, FUBP3, GAPDH, GLUD1, GLUD2, GPI, GRHPR, GSTM3, HADH, HADHA, HNRNPA2B1, HNRNPA3, HNRNPD, HNRNPL, HNRNPUL1, HSPA1A, HSPA1B, HSPA4, HSPA5, HSPA9, HSPD1, HTATSF1, IMMT, IMPDH2, KIF5B, LDHB, MAPK1, MDH2, MRPS16, MTCH2, NDUFS1, P4HB, PAICS, PDIA3, PDIA6, PGK1, PKM, PLS3, PNISR, PPIA, PPP1R12A, PPP2CA, PPP2CB, PRDX2, PRDX4, PRPF19, RAB1B, RAB35, RAB5C, RANBP1, RBBP7, RBM25, RCC1, RHOA, RHOC, RPLP2, SARS1, SEC23A, SEPTIN11, SEPTIN6, SEPTIN8, SHMT2, SKIC2, SRPRA, SRSF9, STIP1, STOML2, SUGT1, SYNCRIP, TOP2A, TRIM28, TUBA1C, UBA1, USP5, VARS1, VCP, VDAC1, VTA1, XRCC6, YWHAE, YWHAH, YWHAZ
Column: mmc2.xlsx-Sh-8_Fig6A-Protein_Network-Unnamed_8

Paper: PMC11401034 (part 3 of 3)
